Paper: PMC13809622
Source: Rummagene, which extracts columns of genes from supplementary tables. Genes are given as human symbols even where the study used another organism, and not in the table's order.

Column: 41386_2026_2506_MOESM1_ESM.xlsx-ST11-Unnamed_7
Genes (15): CHRNA3 ECM2 ELFN2 ERC2 FURIN KLC3 MBTPS1 NECAB2 PKDCC POFUT4 PPP6C PRDX5 PSMA4 RPS6KA4 TMEM50A
